Paper: PMC7463346
Source: Rummagene, which extracts columns of genes from supplementary tables. Genes are given as human symbols even where the study used another organism, and not in the table's order.

Column: MOL2-14-2096-s001.docx-7-Gene_Symbol
Caption: number of samples of each cancer type included in Geneplus are displayed in Table **S1**  Fig. S1. Venn diagram of the relationship among PRKDC mutation subgroup, MSI‐H subgroup and TMB‐H subgroup. (Red: PRKDC mutation subgroup; Green: MSI‐H subgroup; Purple: TMB‐H subgroup). Fig. S2. Comparison of TMB in different combinations of PRKDC mutations and MSI status groups. (ns, P > 0.05, *P < 0.05, **P < 0.01, ***P < 0.001, ****P < 0.0001). Fig. S3. Length of transcript versus the mean number of somatic mutations in coding region for each gene in the TCGA cohorts of Bladder cancer, Colorectal cancer, Lung Adenocarcinoma and Head/Neck Squamous cell carcinoma. R, Pearson's correlation; curve, fitness lines. The statistics used in this analysis is Loess regression. Fig. S4. The hematoxylin‐eosin (HE) staining and immunohistochemistry (IHC) staining of CD8 and PD‐L1 with the recurrent nasopharyngeal lesion of patient NPC_Y. The representative microscopic findings are shown. Fig. S5. Disease course and clinical response in an advanced nasopharyngeal carcinoma patient (NPC_Y) with PRKDC mutation treated with Nivolumab‐based multi‐combination strategies. Table S1. The cancer types and number of samples included in Geneplus pan‐cancer cohort. Table S2. The logistic regression of factors influencing TMB‐high in TCGA top 10 cancers. Table S3. The logistic regression of factors influencing TMB‐high in the combined four cohorts which with MSI/MSS data. Table S4. GSEA between PRKDC mutation group and non‐mutation group with the Hallmark gene set in TCGA top 10 cancers dataset. Table S5. Gene list of immune‐related gene set. Table S6. Immune‐related gene set mRNA expression analysis. Table S7. The clinical data of three patients with PRKDC mutation from two clinical cohorts treated with ICIs. Table S8. The mutation list of an advanced nasopharyngeal carcinoma patient (NPC_Y) by ctDNA analysis. Appendix S1. Case report. Appendix S2. Immunohistochemical staining and analysis for CD8, PD‐L1  Click here for additional data file
Genes (26): JAK2, STAG2, STAT1, ZMAT3, DDR2, EGFR, NRAS, G3BP2, FOXA1, THRAP3, CDK12, IMPG1, ELAC2, MTOR, SEMA3A, CTCF, RAF1, PRKDC, CREBBP, RUNX1, EPHB1, DNMT3A, TP53, ARID1B, ASXL1, FLT4
